Gene lists read by software from the paper's tables and supplementary files (Rummagene). Names were converted to human gene symbols, whatever the organism studied; row order is not kept.

Genes (77): ADPRS, AGO3, AK2, AKIRIN1, BTF3L4, CAP1, CAPZB, CDC42, CEP85, DDOST, DFFA, DHDDS, DNAJC8, EIF3I, EIF4G3, ELOA, EMC1, ENO1, EPB41, EXOSC10, FBXO42, FOXJ3, GMEB1, GNB1, GNL2, GPATCH3, GPN2, HDAC1, HP1BP3, ICMT, KDM1A, KHDRBS1, KPNA6, LDLRAP1, MED18, MRTO4, MTF1, NOC2L, NOL9, NSUN4, PEF1, PGD, PHC2, PITHD1, PPP1R8, PSMB2, PTP4A2, RPA2, RPAP2, SF3A3, SFPQ, SNRNP40, SRRM1, SRSF10, SRSF4, STX12, SYF2, SZRD1, TAF12, TARDBP, TMCO4, TMEM234, TMEM39B, TMEM50A, TMEM69, TOE1, TRAPPC3, TRNAU1AP, TTC4, TXLNA, USP48, UTP11, WASF2, YARS1, YBX1, YRDC, ZCCHC17
Column: Table_3.xlsx-Sheet1-YTHDF2_co-expression_genes_in_HCC_LinkedOmics
Caption: significantly with YTHDF2 mRNA (absolute value of Pearson’s correlation ≥ 0.4, FDR > 0.05) (**Supplementary Table 3**)  YTHDF2 co-expression genes in HCC (LinkedOmics)  Click here for additional data file

Genes (15): CDC42, DNAJC8, EIF3I, EXOSC10, HDAC1, KHDRBS1, NOC2L, RPA2, SF3A3, SFPQ, SNRNP40, SRRM1, SRSF4, SYF2, YBX1
Column: fmolb-07-577460.nxml--Gene_symbol
Caption: marker genes of monocytes and TAMs was consistent with that in the TIMER database (**Table 6**)  Correlation analysis of YTHDF2 expression and markers genes of monocyte and macrophages in ICGC-LIRI and GEPIA databasesCD86CD115 (CSF1R)CCL2CD68IL10INOS (NOS2)IRF5COX2 (PTGS2)CD163VSIG4MS4A4A

Genes (8): CCL2, CD163, CD68, CD86, IL10, IRF5, MS4A4A, VSIG4
Column: fmolb-07-577460.nxml--Gene_markers

Paper: PMC7738478
